Paper: PMC2760875
Gene lists read by software from the paper's tables and supplementary files (Rummagene). Names were converted to human gene symbols, whatever the organism studied; row order is not kept.

Column: gb-2008-9-10-r148.nxml--Gene
Caption: and has been implicated in AD [32]. MAP4 is also connected to SEMA3B. Table **5**  Number of links of the 18 disease-associated genesVWFA2MAPOEFTLPON2COMTMAP4TFSERPINA3ATP1A2AGTTIMP1WNK1CBSPCBD2HLA-DQB1/HLA-DQB1SLC2A1TIMP3
Genes (17): A2M AGT APOE ATP1A2 CBS COMT FTL MAP4 PCBD2 PON2 SERPINA3 SLC2A1 TF TIMP1 TIMP3 VWF WNK1
